Paper: PMC3087433
Gene lists read by software from the paper's tables and supplementary files (Rummagene). Names were converted to human gene symbols, whatever the organism studied; row order is not kept.

Column: v1.xml-Table_2-Name
Genes (5): CD40, EGF, FGF8, IL4R, IRF1

Column: v1.xml-Table_4-Name
Genes (10): ERBB2, IL4, IL4R, IL5RA, IRF1, JAG2, NOTCH1, NTF4, PHB1, VEGFB
